Paper: PMC9375405
Gene lists read by software from the paper's tables and supplementary files (Rummagene). Names were converted to human gene symbols, whatever the organism studied; row order is not kept.

Column: 13287_2022_3104_MOESM1_ESM.xlsx-Table_S1-Table_S1_List_of_primers_for_real-time_PCR
Caption: RNA was extracted using TRIzol™ (Invitrogen, **1**)  Additional file1. Table S1: List of primers for real-time PCR
Genes (5): EN1, OTX2, TH, GAPDH, NR4A2
